Gene lists read by software from the paper's tables and supplementary files (Rummagene). Names were converted to human gene symbols, whatever the organism studied; row order is not kept.

Genes (2133): MAP2K6, UQCR10, NUP43, HNRNPA1, ALOX12, STX1A, EFNA5, HNMT, RASA3, NUP188, NPS, GNB5, PLA2G5, FOXO3, CLDN2, SRGN, CSK, CALCOCO2, TMT1B, USP44, DERL3, SYTL4, MYOC, WARS1, WHAMM, NLRC4, TCF7L1, RARB, EEF1B2, ITGA5, SERPINC1, DAPK2, CSTF2, NFKB1, SECISBP2, TRIM65, CAV1, SLC25A6, TRPM1, MAP3K14, PRKAB1, GATA3, IFT172, SLC6A7, SDF4, KLRD1, DDX4, IKZF4, ADAMTS16, SIK1, COL3A1, PCBP1, CXCR3, MPV17L, NACA, AKT1, REN, EHD4, PPP3R1, NUCLEOLIN, FGF17, EGR2, BSCL2, TNN, TP73, JUN, LSG1, CSH1, CHRD, SLC6A2, MAD2L2, WNT16, REPIN1, TPST2, NKAP, IMPDH1, FGFR2, FKBP3, SPDEF, TRAF5, PMAIP1, AMH, DYRK1A, CACNA1S, ADH6, CD80, MUL1, BMAL1, UBR2, PDK3, MYO1B, CCT2, SLC25A13, CDK5, NFATC2, WDR75, NPY1R, DUSP14, ANGPT1, EED, PSMF1, DIDO1, TEFM, NRF1, LDHC, SP100, SLC25A32, EHMT1, FOXO1, CD40, PLAAT4, BNIP3, SSNA1, IL6ST, NDUFB7, HAP1, HNRNPK, NTRK2, PTGES2, EPOR, DMAP1, SF3A2, SRSF9, SRF, PRKCB, PID1, TGFBR1, NTF3, CBX2, BTAF1, KLHL40, HHEX, SRCAP, CNTN1, EDNRA, CTSK, IFI27, HEPH, SLC38A9, NGF, C8A, CDH10, KCNT2, RHOQ, HOXC11, GSK3B, GPD1, PPP1R8, CCKAR, XPC, CAVIN3, PSMA6, ATP2B4, IGF2, NDUFV3, CDK7, PLA2G1B, PDE6A, OXSM, UBE2O, COA1, ANGPTL3, IL23A, TBL1XR1, ACVRL1, CHRNB1, FNIP2, DCN, FZD8, AR, MYH9, ZNF830, DPYSL3, CYB5R2, DXO, NLRP3, GALNT14, PFKL, ICAM1, LRAT, HPX, MC1R, INPP5E, BNIP3L, SNAI2, CHFR, PINK1, SEMA7A, AGPAT3, JPH1, ATP8B4, POLR2C, GREM1, CTNNA2, TMEM225, CAMLG, IFT57, EIF2B4, CDC40, HLA-DRB3, LILRB2, QSOX2, DSG2, OR11H4, EIF2B1, OR5K2, LCMT1, PARD3, PSMD11, MRPS17, ACTR3, PTPN11, RASL11B, TMEM165, STK39, OR2F2, CCN1, CD6, GUCY2D, KIF3C, DNAH8, GSC, RPA2, PRLH, LATS2, GLUD1, DERL2, DRD2, DVL3, H2BC14, OCLN, SLC29A1, WNT7B, ATP6V1B2, RPS6KB2, CCN2, RHOU, GNAI2, SAP18, PLA2G15, HEYL, INPP5D, POSTN, SLC8A1, RAPGEF1, GOLGA4, GPC2, MASTL, PYGB, MRPL34, GCG, POU4F3, PDE6B, H2BC13, ERBIN, RASGRF2, LEP, ERBB2, MGAT4C, WNT4, ZNF335, SPRY2, AIMP1, HGS, VANGL2, GLS2, RPS6KA2, ARPC2, ADCY8, GPR174, BRAF, PLK1, KATNB1, MRPS11, FBXO39, MTBP, EAF1, CAMK2G, CENPQ, PLA2G7, FBXL3, RANBP9, VCP, DROSHA, CYTH3, SOX17, UGT2A1, SPTBN5, PNN, ABCC9, DLC1, LMBRD1, H4C12, PKD1, BCL2L1, HAUS1, PAX7, SAG, CCDC22, BMPR1B, C4BPA, PDE2A, USP14, NOTCH2, THOC6, FGB, CASP12, SERPINF2, DEFB112, CACNA1A, RLBP1, ALYREF, USP9Y, U2AF1, UST, TNP2, SLC32A1, LHCGR, OSGEPL1, MAP4K1, MTHFD1, SYS1, TNMD, PRKX, NAPG, RPS27A, COX7B, CFP, RUVBL2, SIRT7, FAM20C, CD300A, PTEN, CREB1, SLC9A1, TAF10, NIPSNAP2, P4HA1, COL27A1, LCE1F, FOXP4, ACADVL, PDE4D, SYT8, NUP214, SEMA6D, MAGI3, PIDD1, IDS, MCM6, RPRD1A, NUP98, SMAD3, LUM, CER1, NR4A1, TEK, KRT6C, PRKACB, FBXO30, TOM1, CPLANE1, ITGAV, GSTO1, APBB2, TGFB3, SCYL2, EDEM1, PIWIL1, WNT11, CEP41, NUP85, BGN, NUP107, APP, ARPC4, IL2, H4C15, PCOLCE, UPF2, PARP10, OR10R2, KDM1A, STAT1, SLC7A3, HLA-DRB5, GCNT2, ATP5MC1, INO80, SLC8A3, IDE, ACTN2, ACOT6, PTPRC, AKAP12, LRRK2, BAX, SCN2B, VEZT, NKX6-1, KCNJ5, CCT8L2, IL20RB, ID2, PSMB10, TPM1, CLCN3, NCOR1, SLC5A2, DENND3, POLR2L, AGO2, CYLD, HSPA1L, KCNH1, GATA4, PTCH1, COL22A1, SELP, TBC1D5, GNPDA2, TACR2, LDLRAP1, MOS, UTP18, LPAR3, RIGI, SLC10A3, CKMT2, MSN, FBXW11, TET2, KDM5B, MAPK3, RPL36A, EMP2, KLF2, TMEM11, MARK4, B4GALT2, CEBPG, ARID1A, SLC35A3, TRIM71, DEAF1, S100A8, PIN1, SRC, KAT7, NAB2, OPRM1, GCLC, HSD17B8, KCNC4, ARHGAP10, HMOX2, SMURF1, TRIM54, MTA1, GLRB, RPL38, AP1S3, PTK7, CDC26, GCHFR, ST6GALNAC5, ITPKA, EPHB2, PAK5, PIK3CG, HAGH, GLI3, GOPC, SRD5A1, TBC1D32, LILRB1, SORBS1, KCNK1, MUC5AC, MAEA, CDK3, NEIL2, SATB1, TMEM67, MAPK11, PRKCA, DMAC2L, SYCE1L, SMAD7, GPR68, SMPD1, LNPEP, AZU1, IVD, ZP3, SETD7, WIPF3, IHO1, NDUFA12, VPS37D, PSME4, RHOC, H1-5, MIOX, SMG7, RPN2, CERS5, MAP3K3, TLR4, CLIC2, SHROOM3, VPS28, METTL15, BMP4, PFKP, SFRP1, JUND, CUL5, POLR2J, PSMC5, RB1, TIMM10, DRD5, WNT3A, CCNB1, LXN, C6, C1QTNF2, MAP1LC3B, FRZB, SFTPA2, PLCB1, NPAS2, RPL31, RPA1, ELOVL3, SLF2, MMP10, HFE, AQP2, OBSCN, TPR, DERA, NEDD4, PEMT, CLRN1, DAG1, EGLN2, NOTCH1, KCNF1, SMG6, LIF, RFC5, FOXO4, CD9, GAS6, AIFM1, GRB2, MARCO, NUFIP1, TAF1, DAP, FOXP2, ATP2A2, HLA-DQA1, APBA2, HSPA2, P2RY13, NDUFS2, BDKRB2, KCNJ1, MAZ, NEUROD1, RPH3A, AKR1C1, CAMP, COQ3, POLR2G, RAB4B, DNER, RSPO2, TRIM37, CENPW, POLD2, F2RL3, SLITRK4, ING4, SLC7A9, GART, LAMP1, WNT5A, CLN8, GOLGA8B, PTH1R, STOX1, SPRED2, YWHAH, CEMIP, CLDN23, YWHAE, GAD1, PIP5K1A, ARL4C, ELMO2, SPHK2, P2RY11, JAG1, TENM1, BID, ING2, USF1, HSD17B10, FGFR1, ACTN3, NDUFB9, PTGIR, F2, PKD2, DICER1, CATSPERE, F12, SOX14, PSMB7, IRF4, PDHA1, IFNA10, ESRRG, PIK3CD, MED22, CIDEA, CYP4A22, SOX4, CDKN1B, LIN54, EDA, KLF8, SERPING1, RTEL1, UBE2S, KRT25, GEMIN8, UCN, MICA, LPAR1, PSMD9, TRIP12, DNM2, TLR7, STK11, F2RL1, CSPG4, FZD2, RPS6KA6, SEC61A2, PITX2, TWIST1, FECH, GYS2, GTF3C4, FOS, NLK, HCK, NOXA1, OSMR, PUM2, DCT, AKAP5, GNMT, DNALI1, ESRRA, ANGPT2, RHOV, HRAS, AMELX, NOC2L, EXOC3L1, AP3B2, TOR1AIP1, PPP1R3G, FTHL17, GNA14, WNT1, MANEA, EDN1, COL25A1, TBC1D1, BECN1, TNFSF11, TULP3, CHRNA9, NTAN1, NEB, ATP7B, ACVR1B, HMGB2, TTYH1, NLGN3, KCNE1, ITGB1, PPP2CB, RPS6KB1, SEZ6L, CHST3, TNFSF13, CUL1, ACVR1, PHLDB2, TYROBP, HDGF, RPIA, IL10, OLFM1, SLITRK1, RAB7A, LYG1, MAN1C1, KLF5, CFLAR, ATP1A3, MBD2, SUGCT, URI1, GLRA1, RPS14, TOP1, POU4F1, OASL, KLRC1, IGFBP6, PRELID3A, CD8A, PNPLA2, MYLK2, CCND1, RAB32, CEBPA, LIPA, CTR9, CAMK2D, SGK1, NDUFAF2, SIRT2, AP1AR, VEGFA, OR10J5, LCLAT1, UGCG, RELA, PHF2, GRIK5, TNFRSF14, BTK, SPI1, LCP1, RETNLB, NTN1, CD8B, ADCYAP1, KMO, MRPL18, PTGS1, GNB1, MACROH2A1, EXO5, PLEKHG5, ZFYVE9, CCL2, PRP4K, SPRY4, GCNT4, SKI, CDH5, AADAT, ATAT1, ABL1, MBL2, NFKBIB, PROS1, ACTR2, PDC, MATK, MCM4, ABCA2, TXNL4A, FZD7, SLC31A1, HLA-C, MAGED1, MGST3, OXTR, CD84, DTX1, CD247, POT1, COBL, CAV3, CDK12, RAB13, STAC3, ADNP, PSMD1, TYRP1, CAPN10, GNG3, DNAJB2, STK24, COL17A1, KCNB2, SLC16A10, PSAT1, PDK4, DST, PRDM13, RNF2, CDC16, MAP2K1, SYN3, GRIN2A, WFDC1, SLC26A6, OTUD4, TFAP4, LTF, SLC38A2, XYLT1, UNG, JUP, SOX9, ACADL, GNAI1, IL4, HMGA2, MAPK8, FBXO7, NOS1AP, HOXD13, TTC1, ATAD2B, OXT, DECR2, MCFD2, PRDM1, GHRL, DLL1, DLG4, VAMP8, H2BC5, SMARCA2, VTI1A, CHRNA10, RASGRP4, SYCP3, TRMT10A, SSB, PLAGL1, THPO, EEF2, MAP2K3, POLR2I, BAZ1B, TNFRSF11A, INSM1, UTS2B, PRKAR1B, CAP1, TP53, HAPLN4, AZIN1, KRT16, LBH, RBM4, COL19A1, BMP7, PLA2G4C, SEH1L, NIPBL, PIF1, CLCA2, PACRG, SYNJ1, AKT3, FOLR1, SLC9B1, FNTB, NR4A3, THBD, SPAG9, FHOD1, CRYZ, NALCN, ITPR2, SMARCA4, MOV10, FGF14, ATXN2, STXBP1, FCER2, CPT1C, CSF1, B3GALT2, KCND2, LAX1, IRAK3, TMED9, RSAD1, INCENP, E2F2, EGR1, VHL, DTNBP1, SMG9, ARHGAP27, TGIF2, ABCC2, CDK10, HS3ST1, UQCRFS1, CAMSAP3, HERC5, MCRIP1, MPV17L2, ADRB2, VTN, EPB41L5, UBE2N, KIF5A, WDR74, MACF1, KRTAP11-1, STAP1, PIGT, PTPN5, PRDX2, NDUFS1, COL20A1, PTH, CPT1A, NPPC, P2RX4, CYBB, ADCYAP1R1, DDX51, GAL3ST4, ATM, ITGA10, ABHD2, KRAS, IGL, ALOX5AP, RPL3L, ACE2, SLC4A5, CD19, SLC34A2, ESD, MMP19, SEC13, CHAMP1, ADAM15, BARD1, ATP13A4, TNIP1, VAV1, B2M, FLT4, IL21, DUSP19, DAB2, CRYGS, RNF187, VPS26B, RTRAF, MYF6, RPS3, SPOCK3, MYPN, ZMYND8, IFNA16, OR51L1, UGT1A1, LETM2, ZNF205, GNPAT, TIPE3, PRKAA2, SRI, PEX5L, WWTR1, NR1H3, AP1G1, FASN, PAEP, SEMA3B, ADRM1, CCL4, IL18BP, SLC9A6, RXRG, NUP205, KIF22, ENOX2, BHLHE40, ZNF385A, PSMD10, VIL1, MTCH1, SPC25, SLC16A1, ARHGAP42, PPP4C, STK4, TGFB1, SLC11A1, DKK1, ZNF675, SNX25, BOD1, SFN, CD79A, TMEM126A, DCLRE1C, PSMC2, PRNP, STAT5A, MMUT, HLA-A, MEF2A, RNF217, MYCN, ITGB3, GADD45A, PPBP, UBE2I, AOX1, PRDM14, MRPS30, CCL20, CD180, BLM, CHRNB3, ACTR1B, NME2, LRP6, OR10K2, KAT2A, CYP17A1, CREBZF, RAB34, VDAC3, ZIC1, GHR, ACBD7, TACC2, APOA4, IDO1, AKR1C3, IFT20, SALL1, IVNS1ABP, LYN, DNAJB6, ATRX, RPS7, IGF1, OCRL, OTC, LRRC8C, ANKRD1, SLIT2, GNAS, DPY19L3, SEMA4G, GYS1, UFD1, NMUR2, ARHGEF9, SCG5, PPP2CA, PDGFRA, PDGFB, RARRES2, SNAP25, POFUT2, C3, RHNO1, MAPK9, XAF1, CAMK4, RICTOR, GDF3, S100A5, SYT6, RCC1, CKAP4, TACSTD2, CALB1, ONECUT2, NCKIPSD, ARPC5, ALDOB, ADA, MKKS, PAK1, PEX3, TMEM132D, UGT2B15, NELFE, RRM1, EXOSC7, NTMT1, UBA52, PSMB6, JAK2, ISL1, AP2A1, BRCA1, TXN, CTNNB1, CCL11, RPS19, SSX2IP, APOA5, DAD1, FOXC2, MTHFR, RBBP6, OPRD1, TAF11, LHX2, RARG, BLOC1S1, FBH1, HACD4, WDPCP, UCK1, HJURP, SETMAR, TCAP, WDR43, PTPN6, MICU2, HTR3A, TNF, MPIG6B, TBL3, PRKCE, NCK1, SARNP, CALML3, SLC25A12, HOXB3, SEMA4A, UNC5D, TSPAN4, TEX14, SORCS3, DRD4, MRPS12, H3C15, CD40LG, POU3F4, SORL1, AXL, ABCC8, EXOSC10, CSF2RB, S1PR4, EHD1, GLA, SLC19A2, SLC6A12, RBBP4, MCL1, GUCA1A, LAMB2, COL7A1, SYCP1, SHANK1, RYR2, RAB9A, TRPC7, FAM3B, PRKCD, APBB1, ACTC1, STAMBP, DDX39B, CALM1, PDK2, RSF1, PDCD4, PTX3, ADIPOQ, DIP2A, PTGS2, LILRB3, KLF1, SLA, C2CD5, GJA5, COL4A6, STMN2, PIK3R2, AVPR1A, RGS20, FGF19, PDX1, USP45, PDE4A, BUD23, PKNOX1, DEDD, PTCD1, CLOCK, PLA2G4A, PRKN, VDR, TK2, LTBR, DUSP4, SLC45A1, BRCA2, EFNA4, ZFPM1, ABCB4, JHY, CETP, SLIT1, FZD1, HPR, RPL7A, PPP1R1A, H2AB2, PRKCZ, MTSS1, TIMM22, TLR8, MRPS18B, DVL2, ADCY9, RIN3, PPM1A, FABP1, SPART, RAB11A, SLC38A1, METRN, KLHL41, SHH, RPL21, IFIH1, SPATA32, PSMB9, PNPT1, SPAG5, RAD1, SCYL3, PAQR9, PSMD12, HLA-DQB1, ORC4, BCL9, H3-3A, HAVCR2, TUBA1A, CCR2, SMC2, TSC1, TFB2M, DPH6, ATF2, BLCAP, ANXA2, RBM22, TGFBR3, PSRC1, NPNT, HABP4, CGAS, CCL3, ITM2C, SLC43A2, KCNG4, ACTB, XCL1, PPARD, B4GALT1, SLC17A5, SLC34A1, NF2, SERPINA3, MYOD1, ALAS1, IL13RA2, RBIS, TRAPPC6B, UGT2B7, ACAA1, SIRT3, SLC66A1, ACOT7, POM121, NFATC1, FCRL5, H4C14, WT1, IGSF9, FOXH1, ACTN1, HEPHL1, CTCF, EGFR, ARSB, FOLR2, TRAPPC9, SLC9A9, SMAGP, PIK3CB, FGF8, ECT2, FASLG, CRB2, MMP28, SOX8, ATXN7, SF3B4, HAUS8, ASS1, HAND2, HTR3B, RPA3, SMN1, ERO1B, ITGA8, CENPI, ATP6V1A, UNC13A, THBS2, LTA4H, PSMC6, COPS2, BTG2, MIS12, SNCAIP, SLC26A8, S1PR2, SEZ6, GMDS, CYB5R1, OR7C1, SWAP70, SPHK1, PPP2R1B, ETFB, RALB, CRYZL1, AURKB, CLIC1, TNFRSF19, SYN1, F2R, CCDC120, PAX6, SUN5, STX19, MRPL21, NUP133, FAF1, PAFAH1B1, ITCH, DRAM1, ITPR1, ITPR3, RTN4, GSX1, RNF169, AKT1S1, FTO, TOMM40, NLGN4X, SH3RF1, NSUN6, CELSR1, AKT2, C5, PAOX, SDC2, PSMA4, DRD1, GTF2H1, EN2, IGFBP2, FIGN, OR6C3, PROC, KCNJ18, RANGAP1, CYP27B1, CDH13, SEMA3G, PDE3A, HTRA4, HLA-DRB1, PUM1, CD302, BOP1, RIC3, DNAH1, MCU, IST1, CPNE1, PDCD10, SETDB1, RHOB, SEMA3E, NODAL, MYF5, GC, PSMD7, SUFU, HCLS1, TSPAN13, AP2S1, CCL8, LSM6, ARID3A, WDR12, IFNA4, NDUFA13, POLR2K, VNN2, GSN, CAPN11, GEMIN5, NFASC, THOC7, RPS6KA3, GRB10, RAB3D, SULT1E1, CRAT, P2RX3, CHST2, TMEM131L, AGA, FGF3, PCNT, CD38, TRPC4, REG3A, DSP, KCNS3, PRKD1, JMY, PLCE1, TTC8, CLTCL1, CALCA, AQP5, IGF1R, MYOCD, DTNA, POU3F1, CPA3, FGFR3, HSPA8, IFNA1, EML2, CHRNA7, TCIM, FLT1, TEX101, MRPL16, SIVA1, UBE2B, PSEN1, P2RX7, TVP23A, RAB27A, GALR2, LCK, MAOA, AGRN, COL2A1, MGAM, BPGM, MARF1, PANK2, SLC2A1, CELF4, DVL1, WNK2, FGG, SOX11, RHOA, LAMB1, NRBP2, IL12RB1, LGALS9, MCRS1, CSNK1D, HEY2, KCNAB2, PYCARD, RPL13, RBBP8, CAMSAP1, SPINK8, CFH, CLEC5A, MBP, ISYNA1, TYMS, EBP, PSMD3, ARFGAP1, NLRP2B, IFNW1, BCL2, FBLN1, PIK3R5, ANXA5, TNFSF9, PTGER3, MRPS21, BSN, KCNH7, EPC1, ALG9, MSX1, TRIM5, STX17, LDLRAD3, CASQ1, TAB1, BDH2, HOXA10, VCL, SLC6A3, CCR7, RAF1, PIP5K1C, NAMPT, SENP2, EIF2AK3, STX2, ACOT12, HSP90AA1, FBXO6, CTF1, TRPM4, TGFBR2, RAPH1, NAXE, NPBWR2, CFAP263, AK9, SH3BGRL3, ZAP70, H2AZ1, NTRK3, CALY, MTM1, IL6, KIF3B, TRPV3, PEX5, SGMS1, CSNK2A1, MICAL2, HLTF, SLC26A2, AASS, CDH1, ACVR2B, EP300, PIK3R1, SOX21, TNFRSF21, CNTN2, SRRM1, RANBP6, ALDH2, GAS2L1, ATP5PO, EPGN, NDUFA8, CACNB4, CHPT1, ACKR3, DDX3X, ULBP3, CACNA2D3, SREBF1, NT5E, KRT3, ATP6V0A4, ACAD10, WDR1, NECTIN4, CDK2, HOXB1, CRKL, PDCL3, TUBG1, SQLE, ACSM2A, AHCY, SAMHD1, HSPA5, NF1, UNC5B, PKD1L2, IL2RB, CREB3, NDUFA6, MYO6, SIK3, AFG3L2, DFFA, ATOH1, BACH1, YKT6, GEMIN2, INSIG1, DISP3, CIMAP3, TAB2, MAGEA3, DDN, CLIC5, CXCL8, ARL3, CCNA1, RCC2, CD4, ALDOA, UCP3, OFD1, RC3H2, PAG1, TIMM9, NOTCH3, FUT8, CHMP3, PSMB8, HOMER1, FGF12, TGFB2, LTBP1, IL17F, ETV4, KLRC3, RNASE6, XBP1, MTHFD1L, EIF4A1, SOCS3, ZC3H12A, HPCA, BEX3, PPP1CA, CGNL1, RAN, LBR, CCT7, MTOR, SOS1, H3-3B, MAPT, RPTOR, GRM8, EOMES, GSTA4, POLR2B, IFNA2, EPHA1, ULK2, VRK3, CD36, GPSM2, TAL1, CTNNA3, PPP1R12A, KHDRBS2, CGN, PIK3C3, NRAS, ATP6V0D2, YWHAB, CBARP, SUPT3H, GJB2, RAP2B, CXCR1, PI4K2A, CAB39, ZACN, CIB1, KDM6B, PPP1CB, PPIE, SCN4A, BCAS3, NCOA1, COL4A1, HIBADH, EHHADH, CNOT10, PTPN7, CALU, ZNF639, RGS14, ISG20, LTA, NR2F2, PYDC1, PLXNB1, RAP1A, OR51E2, SLC38A7, EBNA1BP2, SYTL2, AJUBA, RELN, CDK1, PML, BTC, CLTRN, GNAT2, PPP6R3, CLK1, MRPS5, VOPP1, EPHA3, RPL41, OGDH, HBA1, RAB33B, GLDC, RBX1, FOXD4L5, BNIP1, CCL25, CD101, ADAM8, KCNQ3, KDM3A, SLC6A9, E2F4, ARSG, SCN1B, TP53INP2, EDA2R, APBA1, PSMD13, IFNG, BMP5, ADPRHL1, SNAP91, KYAT3, TAS2R31, H4C6, LATS1, VAC14, SNIP1, GSTA5, NOS1, UBXN1, FLRT1, NEUROG1, CDC42, NFYA, CDC20, CLDN18, FAIM, NEIL1, SLC13A4, VIPR2, OLIG1, CSPG5, VIM, GHSR, SLC22A9, TMEM9, PTPRF, PRDX5, PIK3IP1, AP4M1, DNA2, RBFOX3, SLC37A4, MEP1B, TP53RK, RORB, CDK5R2, FOXF1, PIPOX, NAPRT, MAP3K5, CYCS, IFT27, BPY2C, ITK, KLC4, AP2M1, PRKAR1A, PDGFC, ARF1, FOXA1, RARA, PLXND1, GIGYF2, ARF3, MAD2L1, JKAMP, QTGAL, OXER1, LIAS, TAF1D, BLOC1S2, HAUS5, RPL9, DLG2, DUS1L, HMGA1, PSME2, EDEM2, GPX1, CDT1, SRRM4, PPID, ARHGDIA, BMP10, MGST2, CC2D1A, FGF13, KCNA5, IDH1, ASPM, FTMT, H2AX, ATP5IF1, TNFSF14, BST2, ELOC, AK1, MDM2, C1R, CCL21, PSMA3, PALB2, JCHAIN, PRSS48, RIMS3, SYT1, RAD54B, ABAT, C1QTNF1, CXCL12, KLRK1, BMP6, EGF, ACOX2, PCDH12, CASQ2, GDNF, VDAC2, KDR, OR52E2, TBK1, MRPL42, MUC1, NOD2, SCN1A, SLC1A6, RAD21, MST1, NANOS3, GTF2H2, ANXA1, G3BP2, DAO, LIMS1, EXOC1, SLC35B3, KIF13A, RPS6KA5, CYP21A2, RBPJ, DAPP1, PIGR, FGF23, ELANE, TTBK2, TRMT11, PRKD2, SLC10A4, GNG13, SH3BP4, TNFRSF12A, ALOX12B, F11R, SPATA31D4, ARPC5L, PSMC3, GPR183, CITED1, PCDHGA6, CIRSR, CDC25C, FPR3, AGXT, PRR4, COX8C, GRIN3B, OBSL1, RPS3A, BBS4, SEC23B, KCNK7, HIF1A, SLC25A15, SEC61G, UBE2D2, LAMB4, UGT1A10, ABHD12, PTGER4, PPIF, NBN, NPR1, RDH11, MATN1, GSTP1, CRIPTO, GGT5, GNB4, AP1G2, LGMN, ARNT, UNC13D, LIG4, ATP10A, RPLP0, CAMK1, CNTNAP1, EIF4E, CRHR2, GALNT1, CUL3, SLC5A1, SERPINE2, PKIB, IRAK4, RPS29, RPL23A, ASL, CPB1, PDPK1, FEN1, ERBB3, AFP, TNS2, TUT1, RACK1, SERPINE1, THBS1, SMC1A, FLRT2, ZNF737, ADORA2A, FKBP1A, EFEMP1, MMP9, WDR81, SLC6A4, CWH43, AGBL4, KL, PDE1B, ARHGEF4, BIRC5, TOMM70, DAB1, DARS2, CLN6, RAB6C, NEMP2, NDUFA3, HS3ST3B1, JMJD6, PBLD, NOS2, PSMD4, GCN1, UBQLN1, SSTR2, CDH2, PSMB5, PHF21A, RPL37, VDAC1, SYNGR1, NRP1, NME8, GABRB2, VPS33A, ZKSCAN3, FBXO5, H4C11, SLC4A3, CORO1C, RRAGD, SIN3A, KLHL13, PPARA, DMRT1, PHOX2A, AP1B1, SDHA, KLHL9, VSIR, PDGFA, PLA2G4B, SLC17A7, DRD3, POLR2E, TBX20, SFSWAP, AKAP9, KMT5C, CDC42EP4, IL13, NPHP4, KDM5A, DKC1, JAK1, CALM2, RIMS2, CCSAP, DAB2IP, TPM3, LARGE2, CCL3L1, TRDN, CDIPT, KCND3, DAGLA, PTK2B, KLHL20, TRAF2, MTHFS, GSDMD, CYBRD1, PIH1D1, TNNT2, SNAPIN, SLCO3A1, NFKBIA, ABCA1, OAT, MT3, RAD51, PEX7, ATG5, LGALS8, GATA1, RUVBL1, CLP1, PNPLA8, EPHA2, TRPV4, BBS2, MRPS14, SDCBP, EDN2, DYM, FZD5, PLK3, TINF2, MECP2, SGCD, ZFPM2, GIT1, ETNK1, DMC1, PHB1, ERN1, SOX3, ARHGDIB, MAPRE1, TLN2, TNKS, RAB4A, ATP8A2, PIEZO1, MICB, MMP14, MARVELD2, APOC2, SLCO1B3, B4GALNT1, FARP1, PRKDC, SERPINB5, RC3H1, RPGRIP1L, DGKZ, PGAM2, PPP1CC, WDR19, STING1, AP1S1, MYH2, NCMAP, ANKZF1, DNMT1, TRAF6, PPARGC1A, MVP, DOK2, MAP2K2, BBC3, AMER3, SH2D1A, GABBR2, PCYOX1, LBP, SPINK5, JARID2, PPP3CB, SDK2
Column: pone.0200003.s006.txt--ALDH3A2

Paper: PMC6049916 (part 12 of 145)
